Gene lists read by software from the paper's tables and supplementary files (Rummagene). Names were converted to human gene symbols, whatever the organism studied; row order is not kept.

Genes (107): DNAH3, ADGRG7, DNHD1, SLC22A10, APC, DSP, GAS6, SPDL1, TTN, PLCE1, NUMA1, RUNX1, RB1, VPS37B, SIPA1, AGK, PTEN, TGIF1, ZFC3H1, PCDHB16, KLHL3, EXT2, NAV3, TSC2, KRCC1, HOXA2, PLXNA1, FKBP2, MYO1E, NET1, ERCC5, AGR2, MYBPC3, CEACAM5, AKR1C2, TGFBR2, PKD1L1, MSH6, TMEM86B, MYH2, BMPR1A, PLA2R1, ATM, SARDH, BRCA2, TGS1, MICAL2, WDFY4, HCFC1, ISLR, LDLR, TGFBR1, FAT2, SCN5A, RHD, SLC10A6, SLC6A15, NF1, SLC30A5, H2BC17, PCDHGA2, SOD1, TRPC6, SPRYD4, MCU, BRCA1, THNSL1, PHACTR1, KCNH2, KRTAP13-1, ITGAE, ANK3, ENDOU, NF2, MYH3, KMT2E, SPTAN1, SPG21, PLBD1, KNTC1, MRPL39, ECPAS, DNAH7, DSC2, AQP8, EGFLAM, CEMIP, VHL, SMOC1, ICAM1, HSPB2, CFAP97, MYO7A, MLH1, MCF2L2, RET, MTNR1B, GBA1, OTUD3, SCRN3, TARDBP, NMNAT1, LCAT, VPS35, SLC12A3, MAP3K15, KCNJ2
Column: 41598_2020_70494_MOESM3_ESM.xlsx-CUV_variants-Unnamed_4
Caption: 1d. The detailed list of all 115 CUVs can be found in Supplementary Table **S2**  Supplementary Table S2

Genes (14): TGIF1, NF2, RUNX1, MLH1, SPTAN1, BRCA2, BRCA1, VHL, MSH6, GBA1, RB1, TSC2, RET, APC
Column: 41598_2020_Article_70494.nxml--Gene
Caption: related CUVs. We apply three sources for validation: (1) the filtered Caucasian UKBB cohort; (**2**)  Novel validated CPG candidatesAGR2AKR1C2DNAH3DSP*EGFLAM*ENDOU*HIST1H2BOHSPB2ICAM1*ISLR*KCNH2MAP3K15MRPL39MYBPC3MYO1E*NAV3*PCDHB16*SARDHSCN5A*WDFY4*ZFC3H1

Genes (11): MAP3K15, ZFC3H1, MYBPC3, AGR2, MRPL39, SARDH, DNAH3, KCNH2, H2BC17, AKR1C2, HSPB2
Column: 41598_2020_Article_70494.nxml--Gene_Symbol

Paper: PMC7418036
